Paper: PMC12390769 (part 22 of 23)
Gene lists read by software from the paper's tables and supplementary files (Rummagene). Names were converted to human gene symbols, whatever the organism studied; row order is not kept.

Column: CTM2-15-e70449-s002.xlsx-Table_S18-Unnamed_959
Genes (440): PPA1, SYNGR1, CADM4, PVALB, RAB3C, SEPTIN4, CBL, BASP1, PDE2A, DARS1, ERMN, ENPP6, PSMB7, TIMM29, RAB1B, ACAA2, NOS1, KIAA1671, CNTN2, HAPLN4, CA2, PODXL2, ISOC2, RHBDD2, UCHL3, DGLUCY, HSPA4L, CAMKK1, KPNB1, DHRS7, HMOX2, SEPTIN9, ACAN, PSME3, TCAF1, HSPA2, CPSF7, NCAM1, ABI1, CRYM, BCAS1, PSMD4, PTPA, HNRNPLL, TBC1D13, RRAS, GRIA3, TOM1L2, SNX12, EHD3, NAE1, LANCL1, COX5B, TST, SFXN3, TMEM132A, CHCHD6, PIK3C3, ASTN1, ACTG2, FTH1, HTRA1, ACBD3, LMAN2, PRUNE2, CAPN5, EXOC2, TMPO, PRKACA, GNAZ, RAB12, SYNE1, CADM1, ANLN, SLC25A5, CAMK1D, PPP3CB, CKB, GOT1, SYNGR3, PHGDH, HNRNPUL2, VPS52, RAP2B, WDR45, PDCD6, CBR1, SLC7A5, NACA, ANKS1B, CPNE7, NECAB2, HSPG2, RTN4RL2, PLEKHB1, DMTN, LAP3, ABAT, MBOAT7, S100B, GNPDA1, SLC1A4, MAG, VCP, MBP, HNRNPD, MYEF2, SEPTIN3, RAB27B, PHB2, ALDOC, ICAM5, MYH10, GPM6A, TPP2, LAMP5, FLOT1, ADAR, MRAS, SLC4A1, CTBP1, HPRT1, MAPT, NMT1, ATP2B4, LY6H, LRRC57, PARP1, MAPK3, F3, FLOT2, ANXA11, NDUFS5, SYN2, TOM1, PCDH1, DHRS7B, ADGRB2, H1-10, GAP43, RPL12, ALDH6A1, CHGB, NDUFA7, PSPC1, NCAM2, TMEM109, LINGO1, FECH, PREPL, HSPE1, RDH13, GSR, SERPINI1, XPO4, DYRK1A, TBC1D24, PACSIN1, DLAT, PABPC1, COPA, KHSRP, NCKAP1, SNCG, OPTN, NME1, SHMT2, ADGRL3, OGN, EEF1G, UQCRC2, ROGDI, PSME1, ATP6V0A1, ABCF3, COPS8, PCCB, NAT14, PPFIA2, COL6A1, FAM171B, CNTNAP2, MPP2, VSNL1, APOE, PRKCE, FASN, NEFL, RIDA, EPB41L3, CPLX2, MTCH1, ABHD12, SYT2, ETFDH, MANF, LZTFL1, PSMC5, HNRNPR, VAC14, QDPR, GNB5, RPS12, CPNE5, DIP2B, VPS39, PRKCG, STK11, EPB41L2, CXADR, GRIN2A, CRIP2, PDPK1, PPP1R9B, NUCLEOLIN, HSP90AB1, WDR7, SCAMP1, EIF3B, ADD2, RNF126, HAPLN2, INA, CRYL1, DNAJA1, AVL9, GPC1, IDH3A, CAMKV, RNF7, MCAM, GPRIN1, ARHGAP35, CMPK1, SV2B, EIF4A2, GOT2, FAF2, CLIC4, CCT4, PGM1, BAALC, RAB33A, NDUFA12, GRIA2, GGT7, ALDH4A1, ACTN2, DLGAP3, SCN1B, ST13, LANCL2, GUCY1A2, HDHD3, PRKAA2, CADM3, ATP5F1C, DBT, NAA10, STX12, SLC8A2, ABHD10, DNAJB2, PPP3CA, TMCO1, BCAS3, PANX1, CNTN1, SARNP, PLIN3, ATP6V1E1, CDC50A, CLTB, DHX30, BAG6, VPS35, SNTA1, PDIA4, PLXNA1, ATP5F1B, CAMK2D, SPRYD4, PPA2, ATP5F1D, DPP6, OLFM3, VAT1L, CD47, ACOT13, PIP5K1C, RYR2, CRK, NEFH, HAPLN1, PHYHD1, PIP4K2A, FDPS, LRRC8B, ZYX, ZNRD2, PA2G4, PEA15, DMXL2, PNPO, MCCC2, SEC62, CORO1A, FLNB, LGI4, BCAS2, PLXNB1, LARP6, SGSM1, SLC6A7, PGM2L1, TNC, CLCN6, PAFAH1B3, NFASC, SLC17A7, ERP44, RBMX, DPYSL2, SORBS3, WDR44, SHANK3, SLC4A8, NPTX1, MAPK1, DECR1, NEFM, UBR4, NDUFS1, SYNGAP1, ATP5F1A, GNAI1, DPYSL3, NECTIN1, YWHAH, ITPKA, LGI1, PYGM, ALDH7A1, ARHGAP1, ITCH, GHITM, PKM, ATP8A1, BANF1, CYFIP2, ADAM23, SPARCL1, GDA, MIMS1, NLGN2, TUBA4A, KCMF1, STMN1, LSAMP, PEBP1, ALDH1A1, USP9X, HSPA8, RAE1, CPNE6, BOLA2B, LASP1, EXOC4, NCS1, ABCE1, NAP1L1, POMGNT2, SCN2A, RPLP1, PCBP1, SLC30A3, KRAS, BAIAP2, RTN4IP1, LGI3, UQCRC1, MZT2A, AP3D1, SEPTIN8, CFL1, TMED5, DKC1, RTCB, PC, PLP1, VARS1, GCLC, TKT, STX1A, FNTB, RAB15, GGT5, SLC39A10, GPHN, SIRT2, DRG2, PMP2, VCAN, CPPED1, USP14, RBP1, HARS1, PEPD, PI4KA, DYNC1LI2, SNX6, ARPC2, DLGAP2, PGRMC1, OGDH, RPS8, ACSL6, NPTXR, VAMP1, DPYSL4, NDUFV1, ACTN1, SH3GL3, DCTN6, SNU13, CNBP, DPP10, CAPZA2, DHX9, SNAP25, MDH1, GMPR2, SPECC1, ACYP2, ACO2, DLST, H3-7, TGFBRAP1, RPS3, NSF

Column: CTM2-15-e70449-s002.xlsx-Table_S18-Unnamed_966
Genes (213): ATP8A1, HACD3, HAPLN2, MBP, TBC1D13, GGT7, HPRT1, PSMC1, CHGA, MAG, INPP5K, ALDH18A1, H3-7, ETFDH, PEX5L, PTPRK, MCEE, ISLR2, RHEB, RPS6KA2, ENO2, CLIP3, MPV17, KYAT3, GNAQ, CAMK2D, ATP6V1F, NTRK3, GALE, CYB5R3, PDCD6, PIK3C3, CBR1, PAFAH1B2, GIGYF2, SACM1L, ALCAM, TUBB3, TERF2IP, CD47, B2M, ERAP1, MEAK7, RAB1B, CACNG3, SEPTIN4, RBMX, NEFM, STAT1, RAP2C, LETM1, SERINC1, ANKH, INA, RIDA, ATP5F1D, FNTB, NDUFB6, PSMA5, TUBA4A, CLCN6, FKBP2, EPHX1, LIN7A, IDH3A, GOT1, RTN4IP1, SV2B, PPAT, LANCL1, QDPR, RPL11, UBR4, CRK, SYNGR1, GPHN, NHERF1, MAP1A, NDUFB8, ATP2C1, ARPC2, GPM6A, TRIM25, SELENOW, C4BPA, DIABLO, CDKN1B, EPB41L1, GGT5, SOD2, ACAN, KHSRP, SLC4A4, THEM6, DHRS7B, VAPA, MRPL4, HSPA8, LGI1, FIS1, LAMP5, PARS2, RPL15, NAE1, PDK3, SUPV3L1, PGK1, NDUFV1, PRKACA, GSR, CTNNB1, NECTIN1, ALDOC, RAB2A, SNRPA1, CNRIP1, PPM1F, EIF4A2, RAE1, PMP2, HAPLN1, SEPTIN8, CACNA2D2, SLC7A10, RALA, BCAP31, SLC30A3, CYB5R1, PSAT1, GLO1, PPM1A, UCHL3, BNIP3L, RRAS, CISD2, MYCBP2, DTNA, EPN1, PML, BORCS7, ACTN1, MAPRE2, CSDE1, PSPC1, ATRN, PPP3R1, SYT2, PSMB2, ASAH1, SPECC1, NDEL1, GNPDA1, VCP, DNAJA1, CDH2, FBL, PSMB5, LSM12, NEFL, MRPL43, RBP1, TTC7B, UBE2Q1, PYGM, PTCD3, NPEPPS, RAB24, TMEM109, PAK2, MANF, NES, COPS8, MEMO1, EHD3, SHANK2, ATP5F1B, ITGB2, PHYHIPL, NEFH, CPD, G6PD, ERMN, PCCB, CDC50A, TGFBRAP1, OPCML, FLOT2, USP9X, GRIA2, SLC7A5, ACO2, LRRFIP2, ZYX, GATM, CAPN5, GBP1, VCAN, HSPA4L, ALDH7A1, LSS, GNAS, RCN2, DYNC1I1, CTSB, HDDC3, ADGRB2, CFL2, VPS35, HNRNPUL2, VSNL1, SYP, MAOB, SLC3A2

Column: CTM2-15-e70449-s002.xlsx-Table_S18-Unnamed_973
Genes (270): PIP5K1C, RAB6B, APPL1, ATP2B4, PRKAA2, HARS1, GART, PSMB7, HNRNPUL2, HNRNPA2B1, ATP6V1F, SEPTIN3, ABHD17B, KRAS, GPRC5B, ARAP1, ALDH4A1, HSPA4L, RHEB, HACD3, SLC7A5, INF2, ISCU, PLXNB1, CBR1, ABHD12, PSMD2, MUSTN1, ABHD14B, SFXN3, AGRN, CLCN6, IRAG1, CRK, YWHAH, COPS8, SHANK1, DPP6, PARP1, MAG, CUTA, RAB1B, MT-ND4, CAPN5, NEFL, NDUFA9, PLPPR2, SCN2A, EHD3, SCAMP1, GNAZ, HADHA, USP9X, EML2, MRPL23, PNPO, WDR7, PDIA4, GABBR1, SLC25A22, AP2A1, TRAPPC8, RAP2B, ALDOC, MYEF2, PLXNA4, AAK1, APMAP, LANCL2, TIMM29, NEFH, HAPLN2, TST, OSBP, POLR2B, RPL36AL, CD47, PLPP3, PGLS, ATP8A1, ERBIN, PEX5L, TRMT112, OPCML, RAB14, KTN1, PGK1, WDR11, SLC7A10, PDE2A, ADCY2, GDE1, RRAS, NMT1, LGI3, MTCH1, OSBPL2, PMP2, AP2B1, ZYX, BSCL2, BCAS1, LANCL1, TMED5, SLC16A2, FBL, ACTN2, ADGRB2, VPS35, TPI1, MGST1, ATP2B1, FLOT1, CYB5A, DPYSL2, CDC50A, EFEMP1, SNAP91, SYNGR1, EIF4A2, HSPA8, ABCF3, ARL6IP5, DLAT, CYFIP2, POMGNT2, CALB2, SERPINC1, NDUFB1, UPF2, AVL9, CYP46A1, MAP4, RDX, DHRS4, ALDH7A1, ST13, RPL12, TUBB3, DHRS7B, RIDA, VPS45, DMXL2, RPL22, ENPP6, RAD23B, SLC12A5, PSMD4, CSNK1D, RPS27, TBC1D24, RAP2A, STX1A, GRHPR, KPNB1, MAPK9, EEF1D, GPD1, MCFD2, CNR1, HNRNPD, CA2, NEFM, GOT1, MIMS1, FAM107B, WARS2, CADM3, ERC1, COPA, WNK1, H1-10, HAPLN4, TJP2, ACYP2, CTNNB1, LAP3, GRIA3, STXBP1, VAT1L, SLC3A2, GPM6A, TPPP, SEC61A1, LGI1, RBP1, SCIN, CBARP, ACAN, MTCH2, ALKBH4, LRRC8B, FBXL20, ARPC2, PTPA, ATCAY, OAT, SLC17A6, CTNND1, PTPRK, VSNL1, C1QL3, PPP6R1, PLCD1, PEPD, ATP6AP1, ATP5F1D, TPPP3, TNR, PSMA2, BPNT1, ALDH1A1, CACNG3, KHSRP, ACBD3, VAPA, PLXNA1, VCAN, GOLGA7, TXNDC5, CHORDC1, CAMKV, MAT2B, EEF2, RTN4RL2, HTRA1, KYAT3, AFG3L2, HSPG2, EPHX1, CADM1, CAMK2D, BOLA2B, MAP1A, MRAS, SV2B, DAB2IP, RTN4IP1, DPP10, SERPINI1, ACTN1, ITPKA, PSMB2, RAPGEF4, SSR1, SRSF3, SLC1A4, SYT2, VCP, RNH1, RHOB, FLOT2, FN3K, MBLAC2, ARL8A, LETM1, RBMX, NDUFB8, TPMT, LGALS1, CSNK1A1, PC, HNRNPA1, INA, SV2A, CNBP, CTBP1, MBP, SH3BGRL3, DNAJA1

Column: CTM2-15-e70449-s002.xlsx-Table_S18-Unnamed_980
Genes (267): PCYT2, EXOC4, WASHC5, DNAJC5, RNF7, CPT2, HSPA9, SRPK2, ATL1, HECTD4, MPRIP, C4BPA, TERF2IP, SNRNP70, TIAL1, RLBP1, TAMM41, H3-7, NDUFAB1, NDUFB10, RO60, DDX6, CNTNAP5, GPI, RAP2A, AIFM1, IQGAP1, TBC1D24, CTNND2, NCAM1, NDUFA13, ABCB8, HAPLN1, ZNRD2, WNK2, COPS8, CYB5R3, CRIP2, ATP5F1D, GCDH, FKBP15, NAPG, ETFA, ANP32A, SEC61B, AMPH, LRRFIP2, GIT1, CALB2, CPNE5, TIMM44, MPP2, DSTN, PRPF8, ACTR3B, ATAD3A, AGAP2, NPTN, GRIN2A, SNAP25, RAB33A, DNAJC6, TAB1, MTCH1, TMX3, TMT1A, NAP1L1, PSPC1, TRAP1, MEAK7, GGT5, PALM, CADM1, MCEE, ALDH1B1, TKT, GSK3B, SEC23IP, FAF2, IPO7, PDHB, DNAJB1, SEC24C, EPDR1, DYNC1I1, TARS1, PGRMC1, GCLC, TBCD, ABHD10, PRKCB, CEP170B, DDX39B, MMAB, IQSEC1, PPP3CB, UBR4, PRRT2, RHEB, RRAS, SCFD1, NAXE, RAE1, IDH3B, HDHD2, PLEKHO2, TTC7B, TFAM, LRRC59, MACF1, PACS1, RAB3D, CNTN1, RPSA, RUVBL1, PRKAR2A, SLC6A11, FABP3, CAPZA2, UQCRC2, LRPPRC, VCAN, KSR1, LMAN2, PPT1, HSPA4, SLC17A7, DHX9, RPN1, DDHD2, MYH9, ALDH7A1, KRT1, CHMP5, CPLX1, UFL1, PRKCG, GUK1, FHL1, KBTBD11, TGM2, SLC4A1, RYR2, DRG2, UBE2Q1, EPB41L3, BDH1, LRRC75A, NES, TXN2, RAB1B, COPS4, UBE2N, RPS13, AP3B2, PHKA1, ADAM22, XRCC5, ME1, CMPK1, ALDOA, RIDA, PSMB2, ILF2, VGF, KIF3A, RHOT1, ARPIN, RAB8A, SLC6A7, HNRNPM, HSPA12A, CDH13, SUB1, OSBPL2, ACTL6B, MMUT, CORO1C, RHOT2, SCN1B, S100B, NDUFA8, ADD1, PTK2B, TNR, PRKDC, HEPACAM, GNB5, TPI1, XPO4, RPL13, ABHD11, ASTN1, EIF3E, RPN2, PSMB6, HNRNPU, FNTB, ME3, MEMO1, GHITM, FBXO41, TRAPPC11, ACSS1, MAPK1, TPR, ABCF1, NRXN3, GDA, GIT2, GNG2, PAFAH1B1, ECI2, BCAT1, PCCA, PPM1F, CRYL1, EXOC6B, ACBD3, SLC12A5, FABP7, ACTR1A, PTPA, CNRIP1, LRRC4B, CMAS, UCHL1, DHRS7B, PEBP1, MAP2K4, MAL2, GLUD1, MAPRE2, AAK1, MARK2, CNBP, ATP6V1H, GDPGP1, APBB1, NUTF2, HSPBP1, PNPO, PVALB, C2CD5, SF3A3, GNB2, SIRPA, RAB3A, EPHB6, CAPNS1, HMGA1, RTN4IP1, S100A6, SYN3, SLC8A1, GPR37L1, DIABLO, FH, PSMG1, IL1RAPL1, PGAM1, ERP29, FN3K, NDUFS1, PSMD4, MT1E, ACOX1

Column: CTM2-15-e70449-s002.xlsx-Table_S18-Unnamed_987
Genes (337): AKAP12, CALB2, UQCRC2, FKBP3, C2CD2L, ADGRB2, ARHGAP35, FBXL16, RTN4IP1, AGAP2, TIMM44, CASKIN1, HIP1R, EIF2S3, ANP32A, H3-7, CTNND2, PDXK, VPS45, SCRN1, CSDE1, AIFM1, GMPR2, MACF1, PRKDC, PGLS, TRAP1, HGS, LRRC8B, OLFM3, FLOT2, MAP2, NME1, TPD52L2, SEL1L, ACAN, RHOT1, TARS1, ARL8A, EPHA4, CYFIP2, LSS, GNG2, PSMD2, C4BPA, CYRIB, HBD, DFFA, TMEM35A, EGFR, FKBP1A, KYAT3, ROGDI, NHERF1, NUDT3, ALDH7A1, MAPT, TRIO, MFN2, SORBS3, ACSL1, EFTUD2, ACTR1A, RTCA, PEBP1, HMGA1, TMCO1, ISOC2, SEC23IP, PCK2, MAPK1, VPS18, CEP170B, LRRC40, SLC25A13, PPT1, POMGNT2, UBE2D3, TAMM41, USP47, PDP1, WASHC5, CCDC136, PPM1F, CISD2, HACD3, DYNC1I1, XRCC5, GPHN, GATD3, ACBD3, NDUFA13, SRSF7, PCYT2, ZFR, UBE2Q1, TMED5, LANCL1, ATL1, GRIN2A, UCHL3, ITGB2, DSTN, FLII, PTPA, GUCY1B1, CERS1, CLCN6, CHI3L1, MARCHF5, TPI1, PHPT1, HNRNPA3, BCAT1, ELMO1, THEM6, MYH10, RAC1, MAT2B, NDUFA9, CAT, ACTN1, ME1, SCRN3, GNA11, HSD17B10, HECTD4, PLA2G6, TTC7B, MAP4, NCKIPSD, ENO2, PACS1, YARS1, PTGR1, UPF2, TIAL1, USP9X, RBMX, EEF2, HEPACAM, HP1BP3, DLGAP1, RAE1, FABP3, KHSRP, MCEE, RALA, KRAS, DDB1, LRRFIP2, MBLAC2, NPEPL1, ATE1, PSMC1, TBC1D10B, TKT, PPAT, SLC4A1, SEC24C, NAP1L1, HAGH, STRN3, MANF, SMARCA2, HDAC11, GPRIN1, DDX39B, ATAD3A, HCCS, UBR4, MTHFD1L, PNPO, PLBD2, DBT, MAGED2, TIMM50, SARS1, DBI, ALDH1B1, HCFC1, BRSK1, CORO1C, NIPSNAP2, ARFGEF2, MYH9, BABAM2, UCHL1, NAPG, LRRC57, MAP1B, RPS13, PGAM1, GOT1, GDA, LRRC75A, PHYHIPL, SLC39A10, ZYX, ZNRD2, ISCA2, CADM3, DCLK1, RAD23B, GALE, FBXO41, TIMM29, RAPGEF4, NDUFS4, BDH1, TST, RDX, CD47, FHL1, DNAJC6, FAHD1, USP7, SUPV3L1, RTN3, ATP5F1D, FAM120A, RPL10A, FKBP2, CSNK1A1, PSMD4, BORCS7, PSD3, PSMA2, ISOC1, AP3B2, PMPCA, HOMER1, CAMK1, SCAI, PDHX, CYB5R3, TBCD, RFTN2, TALDO1, MEAK7, PRMT5, CAPZA2, RPS17, RAP2B, LSAMP, CSE1L, FN3K, BANF1, KPNB1, CC2D1A, SLC7A10, PRDX1, KNDC1, FIS1, MAP6, OXSR1, PSAT1, MAP2K4, ALDOA, LDHA, HSPA9, RAB23, EIF3B, ACOX1, POLR2B, NGEF, MARS1, CCT3, CNKSR2, DIABLO, TMEM11, VCAN, SNX9, PDHB, THOP1, MRPS27, GET3, GABRA3, RHOA, DNAJA1, TMT1A, PANK4, GFOD1, PRPF8, RHOT2, FAF2, PRKCA, MPV17, MADD, GNAZ, MAP1A, CA1, MYO18A, MPP1, KBTBD11, LHPP, AMPH, PALM, SIRPA, VAC14, EPB41L3, ADAM22, MMUT, NAXE, GRK2, BSN, HNRNPU, EPHB6, NLGN2, ARL6IP5, SLC12A5, NLGN3, MT-ND5, SMU1, A1BG, SNRPA1, EIF4A2, FXYD7, PXK, PDHA1, RIDA, DARS1, FDPS, PLXNB1, DHRS7B, ATP5F1B, STUB1, CAPNS1, CRAT, CRIP2, SV2B, MCAM, PREP, NRXN3, CADM1, MRPS35, COPS6

Column: CTM2-15-e70449-s002.xlsx-Table_S18-Unnamed_994
Genes (281): MTARC2, NDUFA13, SLC60A1, FIS1, RBMX, VPS16, DDX17, IDH3A, STAU1, PGLS, HECTD4, UBR3, PCCB, HNRNPA3, NCAN, ADAM23, CACNA2D1, TIMM29, PARS2, ARHGAP35, GLS, LRRFIP2, BRSK2, PXK, C1QA, NLGN3, MT-ND1, KLHL22, MAGI2, MTCH1, ALDH1A1, SLC1A4, DAGLA, SEL1L, NEFM, MMUT, RBP1, KRT6A, ABLIM1, G6PD, CTNNB1, AAK1, LGI3, PNMA8B, GMPR2, CHMP4A, SLC12A5, NPEPPS, RTCA, EPB41L3, RIDA, ACTN1, USP9X, STOML2, GRIA3, PSMB7, XRCC6, HSPA1B, RTN4IP1, OGA, MRPL45, RPS8, ABAT, CCAR2, RPN2, SYP, CUL2, H3-7, SLC39A10, ACAN, DHRS7B, PTDSS2, MATR3, AHNAK, TTC9, HNRNPH1, DYNC1I1, PDHB, MT-ND4, RAB4B, NMT1, ALDH4A1, CYRIB, MYH9, AVL9, PPA1, C4BPA, PPM1F, PLXNA1, TUBAL3, PLD3, MAT2B, GIT1, TBC1D13, MYEF2, TST, PLPP3, FLOT2, CAMK2D, RHEB, CAPZA2, GALE, HPRT1, AP3S2, GRHPR, PRKCG, VPS51, TPI1, MRPS9, PREB, ATP2B4, RPH3A, BCAP31, CHORDC1, TGM2, PCP4L1, TNR, SERPINH1, ALDOC, BSCL2, ZYX, CEP170B, UBXN1, LY6H, HNRNPUL2, TBC1D5, RTCB, EEF1D, LGI1, VWA8, PGM2L1, NDUFS7, MPP2, APMAP, STMN1, PSMB5, CA2, EHD3, BKGD, BIN1, ARL6IP5, ABI1, PSPC1, PTPA, NEFH, WDR44, TMPO, ACTN2, MTX2, HTRA1, TSLIG3B, TRAPPC10, LANCL1, STX1A, C2CD5, ENO2, DPP10, DNAJA2, ADD2, SCAMP1, PRELP, HMGB1, DLAT, ATP2B3, RPS17, GNB5, CADM1, ASS1, HAPLN1, NES, EXOC4, CD47, GGT7, ASMTL, COPS8, ATP5F1D, CHMP4B, SCIN, PSMD4, FAM107B, NFASC, PEBP1, MAP1A, RPN1, ACBD3, ATP5F1C, PARP1, LSS, CISD2, MANF, YWHAH, HAPLN2, MTX3, SV2B, TXNL1, SH3GL3, NOS1, CYB5R3, HID1, TFRC, RPL12, KHSRP, INA, BORCS7, GOT1, CYB5R1, DIP2B, TKT, GPM6A, HTT, CXADR, ATP6V1C1, BAIAP2, ATP8A1, RNF7, SLC7A5, SHISA7, GNAZ, GRIA2, AP3D1, ITGB2, GPHN, PYGM, ARL1, SNAP91, EPHB6, GATM, CAPNS1, DNAJA1, MAOB, NCKAP1, FLOT1, NAT14, ABLIM2, LRRC8B, ACACA, RPE, HCCS, MRAS, BSN, BRSK1, TUBB, DPYSL2, HSPA4L, PLXNC1, LYPLA2, TATDN1, ST13, ARFIP1, PLXNA4, SYNGR3, ARL8A, INF2, AMPH, VGF, PNPO, ERLEC1, BCAS1, VAT1L, NAMPT, NACA, PSMB2, RPL11, PCBP1, COPS4, FKBP1A, SCAMP4, PSMB10, TPPP, ARPC1A, CLCN6, CBR1, TMEM65, DAZAP1, NCAM2, ADGRB2, LMNB2, RRAS, HNRNPA1, CASKIN1, IARS2

Column: CTM2-15-e70449-s002.xlsx-Table_S18-Unnamed_1001
Genes (266): UBA52, MRAS, ABCE1, MPP1, GHITM, GRIA3, DNPH1, RPSA, PDE12, PGM2L1, ACTN1, RBMX, CHP1, LDHB, ACTN2, DPYSL2, SERPINI1, ARL8A, BRSK2, RIDA, ATP5F1D, LRRFIP2, ASRGL1, PCSK1N, PDK3, PACSIN1, TMOD2, CAMK2D, RDH13, STIP1, PLXNB1, MT-CO2, L1CAM, FGF1, DNM1, ENDOD1, TRIM28, LY6H, GPM6A, TMCO1, HMGCS1, KIAA1671, TRPM1, NNT, ALDH5A1, ABL2, NAE1, THY1, MADD, MEMO1, LGI1, FKBP5, PARP1, SFXN5, HMOX2, GATM, AGRN, REPS1, DAGLA, EPN1, IDH3A, HSPA5, CAMK1D, HGS, CNPY3, PSMD2, STOML2, DST, CALB2, TKT, PEX19, ATP6V1F, NCLN, ANP32B, BABAM2, TBCD, GGT5, SEMA7A, TAGLN, SUCLA2, DLG2, SH3BGRL3, NUDT14, HSPG2, PLCD1, RAB37, PIK3CA, PTPRZ1, EIF4G3, H3-7, MTX2, PDE1A, NDUFA13, XPO1, CTNNB1, NACA, LRPAP1, MAT2A, CD47, YWHAH, FLNA, SV2B, AKR7A2, NECAP1, RCN1, SEPTIN8, SEC23IP, DNM3, TFAM, FRMD4A, CA2, KHSRP, FIS1, STXBP6, RHEB, PLIN3, VPS4A, VAPA, PDIA4, NLRC3, SLC16A2, CELF4, GRIA2, MAIP1, TIMM29, TSG101, RPL34, CHMP1B, CISD2, ATP6V1C1, RAB21, MAP2K4, RAB14, USP9X, SLC4A1, SLC25A22, HUWE1, ASMTL, FKBP1A, INA, ROGDI, SRPK2, USP47, ZYX, CDH13, LSAMP, ELOC, ST13, OSBP, EIF4B, LTA4H, PALM, ARPC2, VARS1, ACBD3, ISG15, S100A16, IRGQ, NEFH, LRRC4B, CMAS, SLC8A2, HEBP2, FKBP2, CIT, TBC1D13, RAB1B, FBXO41, NOS1, PCP4L1, SLC7A10, LACTB2, RAP2C, S100B, NCAM2, EHD3, PDHA1, CRBN, RPL12, TUBA8, FECH, PSAT1, HSPA4L, PSPC1, ALDH7A1, SYT2, LAMP5, FUCA1, CAPNS1, A1BG, UBXN1, NSF, MCEE, AAK1, SLC60A1, NDUFB1, FAM171B, XPO4, NEMF, AK5, DIABLO, GUK1, DHRS7B, RTN4IP1, SYP, TP53I11, GPHN, CBR1, BSCL2, EPHB6, PGD, TXN2, MPV17, VAT1L, CHORDC1, SLC39A10, GNB5, BRSK1, ATP5F1B, TTC9, CRELD1, YJEFN3, VPS33A, HPRT1, CTBP1, PNPO, NTRK3, SCAMP1, FLOT2, BPGM, CLIP3, ADD2, CC2D1A, PFAS, ATP2B4, FLOT1, NRXN3, PSMA2, MTMR7, NCKAP1, NDUFS7, DIP2B, LRRC8B, RPS4X, MAP4, DPP6, NAXE, SUPV3L1, TPP2, TERF2IP, ATP6AP1, CKAP5, ABLIM1, DPP10, DAZAP1, MT1E, OPCML, HIBCH, LANCL1, SHANK2, XPOT, NIPSNAP1, CUTA, ACAN, AVL9, PDIA6

Column: CTM2-15-e70449-s002.xlsx-Table_S18-Unnamed_1008
Genes (99): TECPR2, TIPRL, RAE1, AP2B1, TMEM126A, CEP170B, DGKG, PALM, VSNL1, HPCA, LAMTOR2, ERC2, PHF24, PYCARD, HSPB6, KCNMA1, CST3, CORO1A, CPNE6, GRK5, PLAA, PDE2A, LRRC7, EEF1A2, SNAPIN, SNCA, EXOC6, ATP8A1, MAPK1, EIF2S1, PLPBP, ISLR2, MPDZ, KIAA0513, MTMR1, SNCG, COPS4, PAK1, ATP6V1C1, IST1, APMAP, NRXN3, CARM1, SLC17A7, EFR3B, KATNAL1, CIAO1, RAB6B, WDFY1, GOLPH3, PCDHGC5, NUP160, CNKSR3, RCN2, ARL6, IVD, CFB, HNRNPA0, MRPL46, PANK2, KIAA1671, FHIT, KRT16, EIF5B, DMTN, TIMCC, RPTOR, ITPKA, GPRIN1, DAAM1, HYCC2, BTN2A1, TOP2B, SHISA7, SH3GL3, PAK3, QPRT, NECAB2, NUP155, PRMT8, ARHGEF7, TTC9B, MRPL38, RPL13A, PCDH7, TMEM245, MAP2K1, PTPRN, RPL4, LZIC, EXOC1, DGKB, ACBD7, TRIM36, THEMIS, SCAMP1, TXNRD1, PAFAH1B3, NPEPL1

Column: CTM2-15-e70449-s002.xlsx-Table_S18-Unnamed_1015
Genes (136): CARS1, NPC2, NIPSNAP2, SULT4A1, ACADVL, BCKDHA, MRPL4, TNPO1, ITPR1, PTPRK, TPI1, OPHN1, NDUFA9, NDUFS3, OGDH, COXFA4, IDH2, FABP3, JMJD7, COPZ1, SCN1A, FXR2, LAMTOR2, SBF1, NAPEPLD, SEC16A, CCT5, COPS7B, RNASET2, GAMT, STRAP, PLCB3, COX5A, HSPBP1, LNPK, SGTA, LONP1, VPS33A, JAM3, L1CAM, STRN3, TRIM28, SLC4A10, CAP2, PITHD1, GSTO1, GAD2, PSMA2, RAPGEF4, HSDL2, UGP2, TXNDC12, ABI1, CADPS, ADD3, NECAB2, OGDHL, VIM, RPL18A, GUCY1B1, PLCB1, HAPLN4, PANK2, DPYSL3, NPTXR, CRYM, DCTN6, BAALC, PSMA1, CRABP1, GRB2, SYT11, HERC1, SNAPIN, ACAD9, CHM, RAB3GAP2, NDUFA5, RABGGTB, AGPS, RPE, GHITM, TMEM245, ESYT2, NDUFC2, AJM1, TSG101, PRRT1, SORBS2, CDH13, FIS1, PSMD7, MAP4, NADK2, RPS26, LRPPRC, ESYT1, NUTF2, SDC4, IVD, ITGAV, CUL2, CPT1A, EIF2S1, SLC2A13, SH3GL3, CNTNAP2, CAMKK2, EIF3I, ANXA11, ELOB, KIF21A, NCEH1, TST, KIAA0513, RPL5, HINT1, EVI5L, SUPT16H, DNM3, ACOX1, RHEB, VCP, HTT, BOLA2B, VWF, PAFAH1B3, MAP4K4, DNM1L, SPTBN2, GABRB2, PC, TMEM65, SLC25A12, MTMR2, CRYAB

Column: CTM2-15-e70449-s002.xlsx-Table_S18-Unnamed_1022
Genes (257): FABP7, DGKG, ABAT, MRPS35, ALDH1A1, CPLX2, CNTNAP2, SCG3, ICAM5, ABI1, NUMBL, NDUFA9, HPRT1, SCAMP1, ACAA2, RPLP1, HERC1, AGPS, DHX9, PDE1A, FLOT2, RAB3A, SV2B, TXNRD1, ERP44, RHBDD2, SNCG, PIK3C3, ZYX, VIM, GCLC, MRPL11, RGS14, DMTN, SCN1A, CPNE5, PANX1, DCXR, NEFM, MICAL3, RAB27B, HADHA, TPRG1L, GAP43, BCAS2, PIP4K2A, ADCY2, RPL27A, CNTN2, MAPK3, CADM4, PHGDH, SLC25A12, EFR3B, LGI1, TMEM132A, RBP1, SEPTIN4, LRRC57, TXNL1, ITPKA, PDE2A, FAM171A2, PPP3CC, SH3GL3, PFDN1, NCAM1, PCDH1, ACAN, STON2, TSG101, NTM, COX7A2, MBOAT7, MBP, DCTN6, SHMT2, SEPTIN9, OGDH, DHRS7B, PHYHD1, BCAS1, TMEM126A, DNM3, BAALC, NAT14, FAM120B, NDUFA6, PAFAH1B3, IQSEC3, FASN, FABP3, RPL4, NEFH, CDC42BPB, HSD17B4, GSR, CRTC1, AP2A2, CRAT, CDH13, RAD23B, LRPPRC, NSF, GDA, TMEM65, OGDHL, COL6A1, SYT11, NDUFV1, PKIA, PDPK1, HAPLN4, PIP4P2, IVD, HSDL2, ACTG2, MCCC2, PPP3CB, AIF1L, MAPK1, EIF2B2, GOT2, DPP6, CPT1A, FAM171B, ATP6V1H, CADPS, NPTXR, IDH3G, VAT1L, LAMB2, COX5A, PLEKHB1, HERC4, RPS3, CAPN5, KLHL22, ACSF3, SLC17A7, HSPA4L, BTN2A1, MAPT, PTGES3, POTEI, BOLA2B, FLNB, SLC6A17, TRIM36, ECHDC1, ANXA11, LZTFL1, ATP8A1, PSMB7, CAPRIN1, SHANK3, UQCRC1, HIBADH, OPTN, ATP2B4, PLIN3, ACADVL, STOM, INA, SLC25A5, KCNA2, PRKCG, TFG, GOLPH3, ACTN4, LYSMD2, CRIP2, HAGH, HSPB6, PRKAR1A, ANLN, GRSF1, PCMT1, SIRT2, SLC4A8, ITCH, PMP2, RCN2, CORO1A, PREPL, PSMA1, APEX1, BAIAP2, LY6H, DIABLO, SYN2, SGSM1, COMT, QNG1, MZT2A, FTH1, TMPO, COXFA4, ITGAV, NECAB2, RAB3C, PCCA, MAG, KRT10, NECTIN1, SLC12A2, TST, FKBP3, MFSD6, NT5DC1, CTNND1, DGKB, SCYL2, PPP1R9B, LLGL1, NIPSNAP2, CPNE6, LGI3, APOE, TPP2, TBCC, CLTB, VARS1, MAP2K1, DCLK1, TSTD1, VAMP1, TAX1BP3, MANF, DYRK1A, CAMK2D, KIAA0513, PC, RAB11FIP5, EXOC1, OPLAH, SARS2, CRYM, ADGRL3, GPRIN1, NPTX1, PAK1, SYT5, COX17, ENPP6, CDK14, VGF, CPPED1, DIP2B, RBM4, PTPRD, AVL9, TCAF1, ATP6V0A1, EEF1G, TMSB10, NEFL

Column: CTM2-15-e70449-s002.xlsx-Table_S18-Unnamed_1029
Genes (122): ANLN, MEMO1, CAMKK1, DYNC1I1, AGAP1, SOD2, ANXA4, RPL15, DMXL1, SORBS2, SH3GL3, PDIA4, RPL21, ALDOC, PKIA, GSTO1, GAMT, CDKN1B, NES, DNM1, OGDHL, COL18A1, RPS20, NLGN2, SHANK2, NTMT1, EXOC6, VCAN, ACAT2, FBXL16, PSMA4, BIN1, ATP2C1, ATP6V1C1, GSR, MT-ND5, TUBB3, UBXN4, MROH1, PLPBP, RPL4, NCLN, FN3K, AASDHPPT, DGKG, FBXO41, HSPBP1, CNTNAP2, AIF1L, HSPB6, ADD3, EIF4A1, LGALS3, BCLAF1, SV2B, INA, MAP2K1, FSD1, VCP, ANXA2, SPTBN2, ERAP1, PAK2, PLCB1, CANX, HACD3, FAM120B, RPS25, SNRPA1, GSK3B, TMEM126A, PIK3C3, ALDH18A1, ARHGAP35, AGPS, NME1, IMPA1, RAB24, SEPTIN4, TTLL12, NEFL, PTPRK, ABHD14B, MBLAC2, RUVBL2, KIAA0513, EXOC1, MAP1A, QPRT, MBP, RAB5C, RGS14, COPB1, KCNQ2, VDAC2, RPS19, PDE4D, RPL13A, BOLA2B, UBE2Q1, RPL34, PPP1R14C, ANKMY2, NDUFAF2, IGBP1, CAMKK2, INPP5K, CTSB, EPM2AIP1, CDH13, ACTR3B, GABRG2, CCAR2, TST, MRPL46, NEFM, TMEM245, IDH2, RPL23A, GBP1, RAPGEF4, PSPH

Column: CTM2-15-e70449-s002.xlsx-Table_S18-Unnamed_1036
Genes (156): AP2B1, CADM3, NT5C2, GSR, LY6H, TBC1D17, ME2, IDH1, RAPGEF4, EPHA4, NTM, LAMC1, ERC1, DOCK4, PRKCG, TIMCC, ACOT13, CAMKV, AVL9, IGSF8, RGS6, OPA1, NFU1, NDUFS5, GLIPR2, PTK2B, SPARCL1, RPL21, SYT12, EEF1A2, GAN, DYNC1I1, TAB1, UGP2, MGST3, PUF60, ANK1, SYT2, ANXA2, L1CAM, SCN1A, MRPL45, ADCY5, KCND3, NEGR1, MTMR1, ANXA6, UTRN, ERGIC1, SVIP, TNPO2, RCN2, PTPRS, SDC4, DNM3, RTN1, DPP10, SUMO1, FBXL16, MACROD2, RAB1A, HADHB, CTNND2, FN1, PRKCSH, ATP5F1C, XRCC6, ESYT2, WNK2, MAPK10, ECH1, MSN, CDC42BPB, CDS2, HPCAL4, HNRNPLL, AP2A1, PCDH9, HLA-B, EEF2, HCN2, PAK5, INPP5A, FHIT, RPL13A, RAP1GDS1, PPP1R14C, TRIO, CALB1, HSPB6, ACAN, C12orf57, RPL4, CAMK2D, PMP2, AIF1L, MARCKS, EXOC1, NEFM, PCBP1, CKMT1B, RPS20, TXNRD1, ACTR3B, MPP1, CFL1, GIPC1, CTNND1, NCKIPSD, TTC9C, WIPF3, TMEM160, SLC30A3, GRPEL1, BTN2A1, ATRN, CNTNAP2, HIBCH, MYH10, MCCC2, C2CD4C, CAMK4, CRYM, NME1, QPRT, HDDC3, ADAM23, IARS2, GNAO1, COPS4, ACYP2, CNOT12, IDH3A, TAGLN2, IDH3B, COPS3, CUL1, PPM1B, ATL1, TF, ACSL4, NEFH, NECTIN1, RPL29, SAR1B, ABHD11, BOLA2B, IPO5, ANXA1, TBC1D24, CD200, PTPRA, GNAS, GSTO1, CAMKK2, COL6A1

Column: CTM2-15-e70449-s002.xlsx-Table_S18-Unnamed_1043
Genes (207): MAP2, FHIT, CD9, DCLK1, PPP6R3, GNAI3, HSPB6, RAB8B, SEPTIN4, GCLC, PRR36, PCP4, WDFY1, ATP6V1C1, UROS, GNA11, TXNDC17, USP14, CKMT1B, BOLA2B, PSMA1, SNCG, NFU1, ALDH1A1, PRKDC, THEMIS, PSMC2, CNTN2, ETFB, ATP6V1A, NFASC, HOPX, MAOA, AGK, PLA2G6, NSF, ATP6V1F, APP, CADM3, NRGN, APBB1, SEPTIN3, GPX4, KTN1, RBFOX1, MAG, PTPRF, GRPEL1, NTM, NME1, RPS20, EPN2, NIPSNAP1, ABI1, CDS2, HSPA2, NAPG, PPP1R14C, CUTA, ITSN2, PHGDH, API5, TST, DDX39B, IGSF1, COX5A, ACTR1B, MLF2, PLEKHB1, VPS26C, CALR, CHMP1B, FLOT2, AK4, FN3K, ECH1, IDH3A, PDCD6IP, BIN1, RIMS3, FBXO41, STRAP, MRPL4, SIRT2, CLDN11, EXOC1, LIPE, TMT1A, EFHD1, HYOU1, HP1BP3, NUCB1, ACOT13, RPL23, UCHL1, XRCC5, MOG, ESYT2, TCAF1, TUBA3C, OPALIN, ALDH9A1, RAPGEF4, CORO7, EIF4G1, DOCK3, LSM3, RCN2, SORBS2, EEA1, CA4, METTL26, RAB9B, CYB5R1, DLST, MAP6, TTN, NUMA1, EIF2S1, HAGH, PCCA, CLVS2, GRB2, NDUFS2, SOD2, PHF24, KIAA0513, CAMK4, ATP5F1C, FH, PSMB7, PHB2, ATP5PO, DPYSL2, INA, UBA1, VGF, GNAS, CORO1C, PAK5, ANKRD34A, SHPK, MAP2K1, FARP1, SDC4, DHTKD1, GNA13, CDC42EP1, DNM3, CNTNAP2, CNTN1, DBN1, MRPL1, NEDD8, HSD17B10, IPO5, ACTN2, LLGL1, SVIP, PON2, PHB1, NDRG1, RAB1B, DGKE, TMEM126A, PRKAB2, IDH2, TMX3, ENTPD2, RPL23A, AUH, SLC25A13, SSBP1, MGST3, KYAT1, SORT1, CADM4, SRRM2, SYT2, ASTN1, INPP5A, DHRS7, SYT11, AKR7A2, BAG6, SYNJ1, PDIA4, ACYP2, RAB18, ERMN, GSR, PPP3CC, ME2, PNPT1, PTPRD, AP2A2, COQ10B, MLYCD, PCBP1, ADCY5, DPYSL3, CD81, CBR1, SLC44A1, PLCD1, ITGAV, LDHA

Column: CTM2-15-e70449-s002.xlsx-Table_S18-Unnamed_1050
Genes (158): AUH, SV2B, CYB5R1, PTGES3, GRSF1, HPCAL4, ECH1, ATIC, ROGDI, STAMBPL1, SVIP, CBARP, HIP1, PSMD7, NDUFB4, TNPO1, SEPTIN4, PLEKHB1, MOG, VPS26C, ATP5F1C, NEBL, NUMA1, PFN1, APMAP, CHMP4A, ITGAV, ADD3, SLC17A7, DDX39B, PANK2, RBM14, AIF1L, ACTN2, APOE, KCNMA1, NIPSNAP1, FABP3, MGST3, RTCB, ELP3, ASRGL1, YIF1B, SIRT2, SLC24A2, HNRNPD, CKAP5, ALDH1A1, ATP8B3, EIF4A1, PLCD1, LGI3, HYCC2, HUWE1, SNX6, PPP1R3F, NDUFA7, SF3B3, CACNG3, CAB39, CUTA, PHYHD1, AK3, LGALS3BP, RNF123, RAB3C, CFL1, NIPSNAP3B, TST, ASAP2, COL6A1, SAR1B, CARNS1, NADK2, FBXO41, PLS3, VTN, DLST, DDAH1, KLHL22, TMEM126A, HINT1, NSF, COX7A2, MPV17, NLN, PPP3CC, IDH3B, VPS26B, GLMN, SYT11, VPS25, XRCC5, IPO7, EXOC6, SLC2A1, RPL4, SBF1, CERS1, PIP4K2A, RGS14, PLA2G6, QPRT, TSG101, GRIN2A, ARPP19, NDUFA9, XPO1, P2RX7, NT5C1A, APEX1, XRCC6, SEC61A1, CARS1, MRPS30, ADPRS, RUNDC3A, ALDH5A1, GPD2, MMAA, AKR7A2, FRMD4A, CHMP1B, STRAP, KLC1, MACROH2A1, DNM3, MT3, MAPK3, RAB6B, UROS, MYO1C, TMOD1, NPTXR, TSLIG3B, TRA2B, HYOU1, ERMP1, C2CD2L, PRKCG, SH3GL3, NF1, EEA1, CYB5R2, SDC4, GDI2, DPYSL2, INA, ADK, ATXN2, DHX9, CPPED1, NUCLEOLIN, SELENBP1, CD9, SUMO1, FMNL2, SYT7

Column: CTM2-15-e70449-s002.xlsx-Table_S18-Unnamed_1057
Genes (151): SH3BGRL3, RAB6B, ITGAV, UQCR10, ABAT, HYCC2, CUTA, MAPK9, EBP, METAP1, RHEB, NEFL, KIAA0513, PCYT2, ALDH1A1, MARK3, TXNDC5, SERPINE2, FLOT2, FXYD6, SCAMP1, FNBP1, SCN1A, HADHA, TPPP3, CTNNB1, TST, IAH1, SLC17A6, MPP2, MAPK1, MAP1A, CAPN5, EPHX1, PPP6R1, COQ10B, DIABLO, UBA2, SSR1, ABCD2, SH3GLB2, ACAT2, WDFY1, TMEM245, KTN1, XPNPEP1, CPNE3, RAD23B, ACSL1, APPL1, PMM1, CARNS1, TOP2B, FLOT1, PFN1, EML2, TMEM167A, C2CD4C, CDH13, VDAC2, SNRK, WASF1, ACLY, TMEM126A, MBLAC2, PMP2, CCDC93, AIF1L, CXADR, HSDL2, ISLR2, NEFM, SLC25A25, KCNMA1, SYNGR1, ADD3, MAP1B, WARS2, ANK1, FXR2, WDR7, ABHD12, KARS1, PDE2A, ANKMY2, CBARP, DYNC1LI2, SEMA6D, BOLA2B, LIPE, ARL6IP5, HK1, NECAB2, SH3GL3, IPO7, AGRN, DGKB, THEM4, PLS3, SV2B, TUBB3, VAT1L, EIF3I, MYO5C, FIG4, KATNAL1, PRRT1, QPRT, SHTN1, FBXL20, H3-7, SEPTIN4, FAM120B, HIBADH, HARS1, SYN2, ARF3, DIP2B, VPS35, HPCA, NDUFS2, APBB1, COMMD5, AP2A2, AP2B1, TLN2, INA, MBP, ATP6V1C1, PRMT8, OAT, EIF2S2, LRBA, ACP2, ATP2B1, PYGB, DDRGK1, SLC27A1, MCCC2, GABRA3, KIF21A, SLC7A14, PCDH1, EEF2, SARS2, ITPKA, CNTNAP2, APMAP, RPL4, MAPRE1, CACNG3

Column: CTM2-15-e70449-s002.xlsx-Table_S18-Unnamed_1064
Genes (249): DDX17, ME1, MARK2, CADM3, ACOX3, HNRNPD, ARHGAP1, RPSA, AP3B2, EIF3H, PLXNA1, ME3, SRPK2, FHIT, GPI, TTN, AJM1, RAB11B, ARHGAP5, PSPH, TPR, ATAD3A, SBF1, HBD, ITGAV, RAP2A, ABCA2, PRMT8, CAMSAP3, FAHD2B, MRPL1, USP5, PVALB, MARCKS, CDC42EP1, TAX1BP3, RAB1A, KCNQ2, MATR3, MACROH2A1, EXOC1, MEAK7, ABHD10, ECI2, ARHGAP35, RPS9, NUTF2, RAB3C, RPL13A, GDAP1L1, HYCC2, SLC6A11, NDUFA13, PPP1R14C, PIP5K1C, MTCL3, GNAO1, RPS16, H3-7, NRCAM, HNRNPM, CRIP2, PTPRD, HNRNPU, PRRT2, NPTX1, GATD3, LRRC75A, NES, CMPK1, RPL4, TMEM245, CDC37, PTPRS, SLC7A10, RPS25, PHB1, BLVRB, TRIM28, SCYL1, PRKCG, RPS20, CPNE5, LDHA, BCLAF1, PPT1, PTK2B, DKK3, GDPGP1, ATAT1, CPNE8, RALYL, IPO5, GLIPR2, SYNGR3, SYT2, TECPR1, CPNE4, HSPA4, NCAM1, SPTBN2, ASRGL1, CACNA2D1, TBCD, HNRNPK, LY6H, ACAT2, GOLPH3, MYEF2, DDX39B, PTPN11, USP32, RTN1, GCA, SVIP, ATP6V1H, FEN1, CNRIP1, IQSEC1, PCCB, PRKAR2A, ATP5MK, NOLC1, MACROD2, PGK1, MAP2K4, RIPOR1, SFXN3, BTN2A1, FBXL16, L1CAM, RTN4, MBOAT7, RPA1, ABHD14B, SF3B4, PRKACA, ABR, RPL13, PSMC2, H1-0, RPS14, CTNND2, MFF, DEK, ACTN2, SRRM2, NDUFS1, AKR1A1, C2CD4C, ALDH18A1, EEF1A1, PPA2, MAPRE2, RHOT1, ATP5F1C, COL18A1, RAB1B, TBC1D24, LSAMP, TMX3, SDC4, KIF21A, EEF1A2, MAPK10, SNRPD3, CNTN1, DPP10, SMYD5, DDT, ABCF1, SLC12A5, RAB3A, MAL2, DHX15, DYNC1I1, PGRMC1, SH3BGRL, DDHD2, H1-10, MAP2, ACTR3B, RPS15A, FH, SPARCL1, SAMHD1, ELAVL1, GAN, STUM, NDUFV2, ELAVL4, PRDX4, GDA, MTHFD1, CORO1B, PACS1, CFH, CPLX2, HNRNPH1, SEPTIN3, PYGM, UQCRC2, MPP2, CBR3, PPIB, HAPLN4, SURF4, RPL17, AHNAK2, GIT1, FUNDC2, PCBP1, QKI, RAB8A, FAHD1, ATL1, MGLL, AK1, ANK1, RPS11, GNAI2, PRKCB, TAGLN2, SEC61A1, PGM2L1, ANXA6, ASS1, ILF3, SLC30A3, PITPNA, PMP2, PCYT2, VGF, CALB2, DLST, ILF2, FBXO2, TGM2, GNB2, DLG2, DCPS, DHX9, CAPNS1, CAMK2D, ACTR1A, CCAR2, CMAS, LNPK, COPB1

Column: CTM2-15-e70449-s002.xlsx-Table_S18-Unnamed_1071
Genes (240): LAMP2, TECPR1, PACS1, BANF1, SYT2, RPS14, MTMR1, AIMP1, PCYT2, SLIRP, GNAO1, ME3, TMEM35A, MBLAC2, CAPNS1, XRCC5, HECTD4, PRKDC, MAP1B, APOH, ATL1, L1CAM, HINT2, UROS, CCT2, TIMM44, DPP10, HMOX2, RNPEP, EIF4H, C2CD2L, PSAT1, RGS14, SYNJ1, NTM, PIP5K1C, NUDT3, SCAI, PSMD11, BOLA2B, NEDD8, EPHA4, PPA2, COX5A, UQCRC2, ACAT2, AP3M2, RAB23, TXN, RNASET2, NDUFS4, HBD, UFC1, EGFR, SVIP, IQSEC3, GDA, TMEM126A, PANK4, TPP2, MARCKS, PSPC1, DDX42, DST, TMEM167A, PAK5, STK32C, PPT1, SDHB, MAP1A, CNTNAP2, ANP32B, BTN2A1, FDPS, OPLAH, RPL13A, RAB3C, COPS6, CAT, ANXA11, LONP1, ME1, COQ10B, MFF, TRIM46, MT-ATP8, HAPLN4, RALYL, MCTS1, WIPF3, PRDX4, MRPS27, CNTN1, DBNL, DGLUCY, IFIT3, MRPL38, DNAJB2, VCAN, LSAMP, LDHA, LPCAT1, ARF4, CCT6A, STUM, FAHD1, SLC4A10, RPL34, COL18A1, AQP1, TARS1, TAX1BP3, ANK1, POTEI, GET3, MT-ND5, PARK7, PPIB, OSBPL6, PGRMC1, PLXNA1, DYNC1I1, GUCY1B1, SLC12A5, TBCD, NUP93, RAD23B, PCDH7, NDUFS1, ADSS2, PICALM, UQCRFS1, NT5C, FHIT, ACTR3B, CACNA2D1, NIPSNAP2, MAP2, GATD3, PDHB, ACBD7, PFDN6, FXR2, BLVRB, TSTD1, BCL2L2, CTNND2, LZTFL1, HOMER1, MACF1, TIGAR, AUH, RPL4, PCDH1, CSNK2A1, ABHD10, SYT12, NAPB, PTPRD, PPP1R14C, MTHFD1, MAPT, MAPRE1, PRPF8, GPRIN1, PTK2B, CHL1, KCNAB2, RPL21, PARVA, PCK2, PCDH9, AKAP12, TFG, NECTIN1, CRIP2, CCAR2, HNRNPM, ELAVL4, GDAP1L1, LRRC75A, LNPK, HNRNPU, PGLS, NCAM2, AJM1, DIRAS2, HSPBP1, COPS7B, GNG2, FH, SYNPO, FBXL16, EEF2, HNRNPA0, HSPA9, PRKCG, MPP1, CLIC1, NUP155, PALS1, RAB3GAP1, MBOAT7, ARFGEF2, TST, CTTN, THY1, CA2, HSD17B10, FIS1, DAP3, PRRT2, ISOC2, CYRIB, ATAD3A, AP3B2, DBI, CISD2, SEC24C, CAMKV, PIP4P2, SLC24A2, PRKCA, TRIM28, TRAPPC1, FAM120B, DGKG, NDUFV1, PLCXD3, SRP54, LRRC57, SGIP1, CA1, SNX9, TRIO, AK5, CALB2, CEP170B, ACTN2, ANXA6
